Paper: PMC3849719
Source: Rummagene, which extracts columns of genes from supplementary tables. Genes are given as human symbols even where the study used another organism, and not in the table's order.

Column: 1471-2164-14-656-S7.xlsx-Лист1-Gene
Caption: SELECT master mix (Invitrogen). The list of primers can be found in Additional file **7**  Additional file 7Primers. List of primers used for qRT-PCR analysis  Click here for file
Genes (35): ACTB, ACTC1, ACTG2, ADAMTS1, ADAMTS5, ADAMTS8, CCL2, COL11A1, COL1A1, COL1A2, COL4A1, COL4A2, COL4A4, COL8A1, CXCL5, CXCL6, FN1, IL1B, IL6, ITGA10, ITGA2, ITGB1, ITGB2, ITGB3, LAMA5, LAMC1, MMP1, MMP10, MMP3, STAT3, TGFB1, TGFBR1, TGFBR3, TIMP3, TIMP4

Column: 1471-2164-14-656-S3.xlsx-glass-Gene
Caption: on glass, as determined by the overall increased number of differentially expressed gene probes (**3**)  Additional file 3Glass FvsU. List of significantly differentially expressed genes due to FGF2 treatment of adult human dermal fibroblasts cultured on glass  Click here for file
Genes (1764): AARD, ABCA6, ABCB4, ABCB6, ABCD1, ABHD14A, ABHD3, ABHD4, ABI3BP, ABTB2, ABTB3, ACAN, ACAP1, ACAT1, ACAT2, ACKR3, ACOT7, ACTA2, ACTC1, ACTG2, ACTL6A, ACTN1, ACVR2A, ACYP1, ACYP2, ADAM12, ADAM15, ADAM33, ADAMTS1, ADAMTS5, ADAMTS8, ADARB1, ADCY4, ADGRA3, ADGRD1, ADGRL4, ADH1B, ADIRF, ADK, ADM2, ADRA2A, ADRA2C, AFAP1, AFF2, AFF3, AIFM2, AIM2, AIMP2, AJUBA, AK5, AKAP12, AKR1C3, AKR7A2, ALDH1A1, ALDH1L2, ALDH6A1, ALDOC, ALPK2, AMIGO2, AMOTL2, AMPH, ANGPT1, ANGPTL2, ANKMY2, ANKRD13B, ANKRD2, ANKRD29, ANKRD35, ANLN, ANPEP, ANTXR1, ANXA3, ANXA4, AOPEP, AP1S1, AP1S2, AP2B1, AP4E1, APAF1, APBA1, APCDD1, APCDD1L, APH1B, APLP2, APOC1, APOD, APOLD1, APP, AR, ARAP3, ARHGAP11A, ARHGAP18, ARHGAP19, ARHGAP22, ARHGAP26, ARHGAP28, ARHGAP6, ARHGAP9, ARHGEF17, ARHGEF2, ARHGEF25, ARHGEF26, ARL6IP1, ARL6IP5, ARL6IP6, ARLN, ARMH4, ARNT2, ARRB1, ARRB2, ARRDC4, ARSB, ASAH2B, ASIC3, ASNS, ASPHD2, ASPM, ASPN, ASTN1, ATAD2, ATF3, ATF5, ATL1, ATM, ATP10A, ATP10D, ATP13A2, ATP1B3, ATP23, ATP5PF, ATP6V0A2, ATP6V0E2, ATP9A, AUNIP, AURKA, AURKB, AVIL, AVPI1, AZI2, B3GALT2, B4GALNT4, B4GALT1, B4GALT4, BAALC, BAMBI, BANK1, BARD1, BDH1, BDKRB2, BEND6, BEST1, BEX1, BGN, BHLHE40, BIRC5, BLM, BLTP3A, BMAL2, BMERB1, BMP1, BMP2, BMP2K, BMP4, BNC2, BOK, BORA, BPHL, BPNT1, BRCA1, BRI3BP, BRIP1, BTBD19, BUB1B, BZW2, C17orf107, C19orf73, C1QTNF12, C1QTNF3, C1orf115, C1orf198, C21orf58, C5, C5orf46, C6orf132, CA12, CA5B, CA9, CABIN1, CABLES1, CACNA1A, CACNA1C, CACNB3, CALHM5, CAMK1, CAMK2N1, CAMK2N2, CAP2, CAPG, CAPS, CAPZB, CARD14, CARM1, CARS1, CASP1, CASP6, CASP8AP2, CAT, CAV1, CAVIN2, CBR3, CBX5, CBX6, CCDC15, CCDC3, CCDC34, CCDC77, CCDC81, CCDC85A, CCDC9B, CCHCR1, CCK, CCL2, CCN2, CCN4, CCNA2, CCNB1, CCNB2, CCND2, CCNE2, CCNF, CCNG1, CCP110, CCPG1, CD109, CD163, CD320, CD44, CD59, CD68, CD82, CD9, CD99, CDC20, CDC25A, CDC25B, CDC25C, CDC42BPA, CDC42EP3, CDC45, CDC6, CDC7, CDCA2, CDCA3, CDCA4, CDCA5, CDCA7, CDCA8, CDCP1, CDH2, CDHR3, CDK1, CDK2, CDKAL1, CDKN1A, CDKN2B, CDKN2C, CDKN2D, CDKN3, CDO1, CDON, CDT1, CEBPD, CEBPG, CELA1, CEMIP, CENPA, CENPE, CENPH, CENPI, CENPK, CENPL, CENPM, CENPN, CENPQ, CENPU, CENPW, CEP135, CEP152, CEP192, CEP55, CEP70, CEP72, CEP78, CEP85, CES2, CFAP20, CFB, CFD, CFH, CH25H, CHAC1, CHAC2, CHAF1A, CHAF1B, CHCHD10, CHEK1, CHEK2, CHI3L2, CHMP4B, CHPF, CHST15, CHST3, CHTF18, CIP2A, CIT, CITED2, CKAP2, CKAP2L, CKS2, CLCF1, CLDN11, CLEC11A, CLEC3B, CLIC3, CLN6, CLSPN, CLU, CMAS, CMBL, CMIP, CNIH3, CNN1, CNST, CNTN1, CNTRL, COBLL1, COL10A1, COL11A1, COL12A1, COL13A1, COL14A1, COL15A1, COL18A1, COL1A1, COL21A1, COL27A1, COL4A1, COL4A2, COL4A4, COL5A1, COL5A2, COL5A3, COL6A3, COL8A1, COLEC12, COLGALT2, COMP, COMT, COQ8A, CORO2B, COX19, CPA4, CPE, CPEB1, CPEB3, CPED1, CPM, CPNE2, CPNE3, CPNE7, CPXM1, CPXM2, CPZ, CRABP2, CREB3L4, CRIM1, CRISPLD2, CRYL1, CRYZ, CSPG5, CSRNP1, CST6, CTBS, CTDSP2, CTH, CTIF, CTPS2, CTSA, CTSC, CTSF, CTSH, CTSK, CTSL, CTSZ, CUBN, CWC27, CXCL1, CXCL3, CXCL5, CXCL6, CXCL8, CYP11A1, CYP1B1, CYP27C1, CYSTM1, DAAM1, DAAM2, DAB1, DAB2, DACT1, DAPK1, DBT, DCBLD2, DCK, DCLRE1B, DDB2, DDIAS, DDIT3, DDIT4, DDIT4L, DENND2A, DEPDC1, DEPTOR, DGAT2, DGLUCY, DHRS11, DHRS13, DHRS3, DHTKD1, DIRAS3, DIS3L, DKK1, DKK2, DLG3, DMC1, DNA2, DNAJB9, DNAJC9, DNMT1, DOK6, DONSON, DPP4, DPP7, DPT, DRAM1, DSE, DSN1, DSP, DTL, DTX4, DTYMK, DUSP14, DUSP6, DUSP8, DUT, DVL2, E2F2, E2F7, E2F8, EBF3, EBP, ECD, ECE2, ECI2, ECM1, ECM2, ECT2, EDN1, EDNRB, EEF2K, EFEMP1, EFNA5, EFNB2, EFNB3, EFR3B, EGFR, EGR2, EHD3, EIF1AX, EIF2AK2, EIF3F, EIF4A3, EIF4EBP1, ELAPOR2, ELN, ELOVL6, EME1, EMP2, ENOSF1, ENPP2, EPAS1, EPB41L1, EPB41L3, EPHB6, ERCC1, ERCC6L, ERG28, ERGIC1, ERI1, ERICH1, ERLIN1, ESCO2, ESM1, ESPL1, ETS2, ETV4, EVA1C, EXO1, EXPH5, EZH2, F10, F2R, F2RL1, F3, FABP5, FADS3, FAH, FAM110A, FAM117A, FAM161A, FAM162A, FAM167A, FAM180A, FAM217B, FAM43A, FANCA, FANCD2, FANCG, FANCI, FANK1, FARS2, FASN, FAT1, FAT4, FAXDC2, FBLIM1, FBLN2, FBLN7, FBN1, FBN2, FBP1, FBXO32, FBXO4, FBXO5, FDFT1, FDPS, FERMT1, FERMT2, FGF18, FGF2, FGF5, FGF9, FGFR3, FHIP2A, FHL1, FHL2, FIBIN, FILIP1, FIP1L1, FIRRM, FKBP5, FKBP7, FLT1, FMOD, FN1, FN3KRP, FNDC1, FNDC4, FNIP2, FOSL2, FOXC1, FOXF1, FOXF2, FOXH1, FOXL1, FOXL2, FOXM1, FOXO1, FOXRED2, FOXS1, FRAS1, FRMD3, FRY, FST, FSTL1, FSTL3, FXYD1, FXYD5, FYCO1, FZD4, FZR1, G0S2, GABRE, GADD45A, GADD45B, GAL, GALK1, GALNT12, GALNT14, GALNT15, GALNT18, GALNT6, GAMT, GARRE1, GAS6, GASK1B, GATA6, GATC, GBE1, GCA, GCC1, GCH1, GDF10, GDF15, GDNF, GDPD5, GEM, GEN1, GFPT1, GFRA1, GGA2, GGH, GHR, GINS1, GINS2, GINS4, GJC1, GK, GLA, GLG1, GLIS2, GLRX, GLS, GLUL, GM2A, GNAZ, GNB5, GNG11, GNG2, GNL2, GNL3L, GOLM2, GON7, GOPC, GOT1, GPAM, GPAT4, GPC3, GPC6, GPCPD1, GPM6B, GPNMB, GPR176, GPR39, GPRASP2, GPRC5A, GPRIN1, GPSM2, GPT2, GRAMD2B, GRB10, GREM1, GRHL1, GSC, GSN, GSTM5, GTF2F2, GTF2H3, GTPBP2, GTSE1, GUCY1A2, GUCY1B1, GUSB, GXYLT1, H1-2, H2AC6, H2AX, H2BC12, H4C13, H4C3, H4C8, H6PD, HABP4, HACD3, HACD4, HADH, HAGHL, HAPLN1, HAUS1, HAUS5, HAUS8, HAX1, HCFC1R1, HCK, HDAC1, HEATR5A, HEG1, HELLS, HELZ, HEPH, HES1, HES4, HEXB, HGF, HIC2, HIF1A, HIF3A, HILPDA, HIPK2, HIRIP3, HIVEP1, HJURP, HLA-DMA, HLA-DPA1, HLA-DRB5, HLX, HMCES, HMGA1, HMGA2, HMGB2, HMMR, HNRNPA0, HNRNPU, HOXA9, HOXC8, HPCAL1, HPF1, HPGD, HPRT1, HROB, HS2ST1, HS3ST3A1, HS6ST1, HSCB, HSD11B1L, HSD17B7, HSD17B8, HSD3B7, HSP90AA1, HSPB7, HSPB8, HSPD1, HTRA1, HYLS1, IARS1, ID1, ID2, ID3, ID4, IDH1, IDI1, IER3, IFI16, IFI27, IFI44, IFI6, IFITM1, IFRD1, IFT25, IGF1, IGF1R, IGFBP3, IGFBP6, IGFBP7, IGFLR1, IGSF10, IL13RA2, IL17D, IL17RD, IL1B, IL1RAP, IL1RN, IL20RB, IL32, IL6, IMMP2L, IMPDH2, INCENP, ING2, ING5, INHBA, INHBE, INMT, INSIG1, INSYN1, IPO9, IQGAP3, IRAG1, IRS2, IRX3, ISLR, ITGA10, ITGA11, ITGA2, ITGB1, ITGB2, ITGBL1, ITIH5, ITM2C, ITPKB, JADE2, JAG1, JCAD, JDP2, JHY, JPH2, JPT1, KAT2B, KAZN, KBTBD13, KCNA4, KCND2, KCND3, KCNE4, KCNG1, KCNJ8, KCNK6, KCTD11, KCTD12, KCTD15, KDM7A, KIAA0825, KIF11, KIF15, KIF1B, KIF20A, KIF20B, KIF22, KIF24, KIF2C, KIF4A, KIFC1, KIRREL3, KLF2, KLF5, KLF6, KLF7, KLHL29, KMT5B, KNL1, KNSTRN, KNTC1, KPNA2, KREMEN1, KRT15, KRT34, KRT7, KRT80, KRTAP1-5, KY, L2HGDH, LAMA3, LAMA5, LAMB1, LAMB3, LAMC1, LAMC2, LAPTM4B, LBH, LCE2A, LDAF1, LDB2, LDLR, LDOC1, LENG1, LEP, LEPR, LFNG, LGALS3, LGMN, LGR4, LHX2, LIG1, LIG3, LILRB3, LIMA1, LIMCH1, LIMS1, LIMS2, LLGL1, LMCD1, LMNB1, LMNB2, LNX1, LONP1, LOX, LOXL1, LOXL2, LPIN1, LPXN, LRIG1, LRMDA, LRP8, LRR1, LRRC32, LRRC45, LRRC8D, LRRN4CL, LSS, LTBP1, LTBP2, LTBP4, LURAP1L, LUZP1, LY6E, LY6G5B, LY75, LYPD6, LYPD6B, LYPLA1, LYRM7, LYSMD2, MACROD1, MAD2L1, MAMLD1, MAN1A1, MAOA, MAP1B, MAP3K1, MAP3K2, MAP4K4, MAP7, MAPK1, MAPRE2, MARCKSL1, MASTL, MAT2A, MATCAP1, MAVS, MBNL2, MBOAT1, MBOAT2, MBP, MCAM, MCCC1, MCM10, MCM2, MCM3, MCM4, MCM5, MCM7, MCTP2, MDGA1, MEGF6, MEGF9, MEIS2, MELK, MESD, MESP1, MEST, METTL22, METTL3, MFAP3L, MFGE8, MGARP, MGME1, MID2, MILR1, MIMS2, MINPP1, MIOX, MIPEP, MIS18A, MKI67, MKNK2, MKX, MLH3, MLKL, MLLT11, MLLT6, MLPH, MMD, MMP1, MMP10, MMP11, MMP27, MMP3, MN1, MND1, MOCOS, MOCS2, MOSMO, MPP1, MRAS, MRE11, MRTFB, MSH2, MSMO1, MSRB3, MT1A, MT1E, MT1M, MT2A, MT3, MTFR2, MTHFD1, MTHFD1L, MTHFD2, MTMR11, MTSS1, MVK, MXD1, MXD3, MXRA5, MXRA7, MYBL2, MYH1, MYH2, MYH3, MYL9, MYO10, MYO5A, MYO6, MYOM2, NAAA, NAGA, NAGS, NAIP, NALCN, NANOS1, NANOS3, NAPRT, NASP, NATD1, NAV2, NBL1, NCALD, NCAM1, NCAPD2, NCAPD3, NCAPG2, NCAPH, NCAPH2, NDC80, NDRG3, NDST1, NECTIN2, NECTIN3, NEDD9, NEFH, NEIL1, NEIL3, NEK2, NEK7, NEMP1, NENF, NES, NET1, NETO2, NEURL3, NEXN, NF2, NFATC1, NFATC2IP, NFE2L1, NFIX, NFKBIZ, NGF, NHERF1, NHSL3, NIPSNAP2, NKIRAS2, NLGN2, NME3, NNMT, NOP58, NOVA1, NPAS2, NPAS3, NPC2, NPM3, NPTX1, NPTX2, NR0B1, NR4A1, NR4A3, NRCAM, NREP, NRG1, NRIP3, NRM, NRN1, NSD2, NSG1, NSL1, NSMCE4A, NT5E, NTF3, NTN4, NTNG1, NTRK2, NTSR1, NUAK1, NUDT11, NUDT16, NUDT6, NUDT7, NUDT8, NUF2, NUP35, NUP54, NUP85, NUPR1, NUSAP1, NXPE3, OAS2, OAS3, OCIAD2, ODC1, OIP5, OLAH, OLFM1, OLFML2A, OLFML2B, OPN3, OR1I1, OR1L1, OR4B1, OR4K17, OR4K2, OR51L1, ORC1, ORC6, OSBP2, OSBPL10, OSBPL1A, OSR1, OSR2, OXCT1, OXTR, PA2G4, PACSIN3, PAFAH1B3, PAIP1, PAK1, PALM, PALM2AKAP2, PAM, PAMR1, PANK3, PAQR4, PARP2, PARP4, PAWR, PBK, PBX1, PBX2, PBX3, PCCA, PCDHGC3, PCK2, PCLAF, PCNA, PCNX1, PCOLCE, PCOLCE2, PCSK1, PCSK5, PCSK6, PCYOX1, PDE1A, PDE1C, PDE4B, PDE4DIP, PDE7B, PDGFA, PDGFD, PDGFRA, PDGFRL, PDIA5, PDK1, PDLIM4, PDLIM7, PDSS1, PEAK1, PEAR1, PECR, PELI3, PENK, PEX26, PF4V1, PFKFB4, PFKM, PGF, PGM1, PHF19, PHKA1, PHLDA1, PHYHD1, PHYKPL, PI16, PIERCE1, PIGB, PIGP, PIK3IP1, PIM1, PIM3, PIMREG, PIP4P2, PIP5KL1, PIR, PITPNM3, PITX2, PKD2, PKDCC, PKIA, PKIG, PKMYT1, PLA2G4A, PLA2R1, PLAAT3, PLAT, PLAU, PLAUR, PLCB4, PLCL2, PLCXD1, PLEK2, PLEKHA4, PLEKHG4, PLEKHG5, PLK1, PLK2, PLP2, PLPP2, PLPP4, PLPPR4, PLSCR1, PLTP, PLXDC2, PLXNA1, PLXNB1, PMEPA1, POC1A, PODNL1, POLA2, POLD1, POLD2, POLD3, POLE2, POMGNT1, PON2, POSTN, PPA1, PPARA, PPARG, PPAT, PPFIBP1, PPIA, PPL, PPM1K, PPP1CC, PPP1R3C, PPP1R3G, PPP2R3A, PPT1, PRC1, PRCP, PRDM8, PRDX4, PREX1, PRICKLE1, PRIM1, PRKACA, PRKAR2A, PRKCD, PRKCE, PRKD1, PRL, PROS1, PRPS2, PRR15, PRR32, PRRT2, PRRX1, PRSS21, PRSS23, PRXL2B, PRXL2C, PSAT1, PSMB8, PSMB9, PSMC3IP, PSME1, PSRC1, PTER, PTGER2, PTGES, PTGFR, PTGIS, PTGS2, PTHLH, PTPN21, PTPRB, PTPRG, PTPRJ, PTPRM, PTPRU, PTX3, PVR, PXDC1, PXDN, PYCARD, PYCR1, PYROXD1, QDPR, QPCT, QPRT, QSOX1, RAB33A, RAB38, RAB40B, RAB42, RABL6, RAC2, RAC3, RACGAP1, RAD23A, RAD51, RAD51AP1, RAD54L, RAET1G, RAPGEF3, RAPH1, RARRES2, RASD1, RASGRP3, RASL12, RASSF1, RBFA, RBFOX2, RBL1, RBM14, RBPJ, RCAN1, RCAN2, RDH10, REEP2, RETREG1, REV3L, RFC2, RFC3, RFC5, RFLNA, RFLNB, RFWD3, RFX8, RGCC, RGMB, RGS10, RGS17, RGS4, RHEBL1, RHNO1, RHOB, RHOBTB1, RIBC2, RILP, RIMS1, RIN1, RMI2, RNASEH2A, RNASET2, RNF125, RNF144A, RNF150, RNF157, RNF41, ROR1, ROR2, RPA1, RPL22L1, RPL39L, RPL9, RPP25, RRM2, RSPH9, RSRC1, RTP4, RUNX1, S100P, S1PR1, S1PR3, SAAL1, SAC3D1, SACK1D, SAMTOR, SANBR, SATB2, SAV1, SBSN, SCARA3, SCARF2, SCCPDH, SCD5, SCFD2, SCN1B, SCPEP1, SCRG1, SDC2, SDCCAG8, SDSL, SEC16B, SELENBP1, SELENOP, SEMA3C, SEMA3D, SEMA5A, SERAC1, SERPINA3, SERPINA6, SERPINB2, SERPINB9, SERPINE1, SERPINH1, SERTAD4, SESN2, SF3A2, SFR1, SFRP2, SGCD, SGCE, SGCG, SGO1, SGO2, SGPL1, SH2D4A, SH3BP4, SH3BP5L, SH3GLB2, SH3PXD2A, SHANK2, SHCBP1, SHISAL1, SHMT1, SHMT2, SHOX2, SHROOM1, SIAH2, SIDT2, SIPA1, SKA1, SKA3, SKIDA1, SLBP, SLC12A4, SLC14A1, SLC1A2, SLC1A4, SLC1A5, SLC22A15, SLC22A17, SLC25A29, SLC25A40, SLC29A1, SLC30A7, SLC31A1, SLC33A2, SLC35D2, SLC35F4, SLC36A1, SLC37A4, SLC38A1, SLC38A2, SLC38A5, SLC3A2, SLC43A2, SLC44A1, SLC44A2, SLC46A3, SLC66A3, SLC6A15, SLC6A9, SLC7A11, SLC7A14, SLC7A5, SLC7A6, SLC7A7, SLC7A8, SLC9A9, SLCO4A1, SLF1, SLIT2, SMAGP, SMC2, SMCO2, SMIM29, SMOC2, SMTN, SNX24, SNX27, SNX5, SOCS1, SOCS3, SOD3, SORBS2, SORCS2, SORD, SORT1, SOX4, SOX9, SPAG5, SPATA9, SPC24, SPC25, SPINT2, SPOCK1, SPON1, SPON2, SPP1, SPRY2, SPSB1, SPTBN1, SQLE, SQOR, SRCAP, SREBF1, SRGAP1, SRGAP3, SRPK1, SRPX, SRRM3, SRSF2, SS18L2, SSTR1, ST3GAL4, ST8SIA1, STAC, STARD5, STARD9, STAT1, STAT3, STAT4, STC1, STC2, STEAP2, STEAP3, STEAP4, STIL, STK17B, STK32B, STMN1, STMN3, STN1, STRADB, STYX, SUGCT, SULF1, SULF2, SUSD6, SVEP1, SYBU, SYCE1L, SYNC, SYNE2, SYNE3, SYNM, SYNPO, SYNPO2, SYPL2, SYT14, SYT7, TACC3, TAF1D, TAF8, TAFA2, TAFA5, TAGLN, TANC1, TAX1BP1, TBC1D8, TBX2, TBX3, TCAF1, TCEA1, TCEA3, TCEAL7, TCF3, TCF4, TCF7, TCN2, TCTN2, TDP1, TDRD12, TEDC1, TEDC2, TENM2, TENM4, TENT5A, TENT5C, TES, TEX29, TEX30, TFAM, TFDP1, TFPI, TFR2, TG, TGFBR1, TGM2, THAP10, THBS1, THBS4, THEM4, THYN1, TICRR, TIFA, TIGD2, TIMELESS, TIMM44, TIMP3, TIPE3, TJP2, TK1, TLCD2, TM7SF3, TMEFF1, TMEM106C, TMEM107, TMEM120A, TMEM121, TMEM132B, TMEM143, TMEM158, TMEM167A, TMEM176A, TMEM176B, TMEM200B, TMEM266, TMEM267, TMEM268, TMEM35A, TMEM38B, TMEM51, TMEM54, TMEM97, TMPO, TMSB15A, TMSB15B, TMT1A, TMTC1, TMTC4, TMX1, TNFAIP1, TNFRSF11B, TNFRSF21, TNFRSF25, TNFSF4, TNNC2, TNRC6B, TNS1, TNS3, TOM1L2, TOP1MT, TOP2A, TOP6BL, TOR4A, TOX2, TPD52L1, TPM1, TPX2, TRA2B, TRAF3IP2, TRERF1, TRIB2, TRIB3, TRIM39, TRIM8, TRIOBP, TRIP13, TRNP1, TROAP, TRPV2, TSC22D1, TSC22D3, TSEN15, TSLIG3A, TSPAN11, TSPAN14, TSPAN3, TSPAN5, TSR3, TTK, TTR, TUBA4A, TUBB, TUBB3, TUBB4B, TUBE1, TUBG2, TUFT1, TYMS, TYRO3, U2AF1, U2AF1L4, UAP1L1, UBALD2, UBE2C, UBE2E3, UBE2T, UBE4B, UCHL5, UGCG, UHRF1, ULBP1, ULBP2, ULK1, UNG, USP13, USP18, UTP18, VAV2, VCAN, VDR, VEPH1, VHL, VKORC1, VLDLR, VPS39, VPS53, VRK1, VSIG10, VSTM2L, VWA5A, VWA8, VWCE, VXN, WARS1, WDFY1, WDFY2, WDR54, WDR76, WDR90, WFDC1, WIF1, WLS, WNT2, WNT4, WNT5A, WNT5B, WWC3, XAF1, XBP1, XDH, XRN2, XTBD1, YARS1, YEATS4, YRDC, YWHAQ, ZBED3, ZEB1, ZHX2, ZNF135, ZNF264, ZNF281, ZNF367, ZNF385D, ZNF430, ZNF527, ZNF714, ZNF773, ZWILCH, ZWINT

Column: 1471-2164-14-656.nxml--Symbol
Caption: Cytokines that were identified to be differentially expressed are listed in Table **3**  Representative cytokines regulated by FGF2ChemokinesCXCL5CXCL6CXCL1CCL22C5CCL26CCL14CCL25CCL2Chemokine receptorsCCRL1CCR10CCR8CXCR7InterleukinsIL8IL17DIL1RNIL1BIL2IL32IL1RAPIL33IL6Interleukin receptorsIL17RDIL13RA2IL15RAIL21RIL20RBIL1RL1STATSTAT4STAT1STAT3Tumor necrosis factor familyTNFAIP8L1TNFRSF25TNFSF10TNFAIP8L3TNFRSF1BTNFRSF21C1QTNF6TNFRSF10BC1QTNF3TNFAIP6TNFAIP1TNFRSF10DTNFRSF11BC1QTNF5|MFRPTNFSF4TGFΒ pathwayTGFBR3TGFBITGFBR1
Genes (48): ACKR3, C1QTNF3, C1QTNF6, C5, CCL14, CCL2, CCL22, CCL25, CCL26, CCR10, CCR8, CXCL1, CXCL5, CXCL6, CXCL8, IL13RA2, IL15RA, IL17D, IL17RD, IL1B, IL1RAP, IL1RN, IL2, IL20RB, IL21R, IL32, IL33, IL33R, IL6, SOAT1, STAT1, STAT3, STAT4, TGFBI, TGFBR1, TGFBR3, TIPE1, TIPE3, TNFAIP1, TNFAIP6, TNFRSF10B, TNFRSF10D, TNFRSF11B, TNFRSF1B, TNFRSF21, TNFRSF25, TNFSF10, TNFSF4
